Source: Rummagene, which extracts columns of genes from supplementary tables. Genes are given as human symbols even where the study used another organism, and not in the table's order.

Genes (5): CDK6 CYP11A1 CYP17A1 GLOD4 PCNA
Column: animals-14-02611.nxml-Table_2-Gene

Paper: PMC11393997
